Paper: PMC8217568
Source: Rummagene, which extracts columns of genes from supplementary tables. Genes are given as human symbols even where the study used another organism, and not in the table's order.

Column: 41598_2021_92381_MOESM2_ESM.xlsx-Table_INFO_candidates_6-Gene
Caption: around 40. (Fig. 2), representing a total of 461 candidate somatic variants (Supplementary Table **S2**)  Supplementary Information 2
Genes (432): CDC27 GHSR COA6 ZNF750 HMCN2 GFOD1 MYOC DCC ALG9 LRP2 MCM7 TMEM62 RNF151 GAA CAPN9 SLC16A5 PTPRO ATRX CEMIP CABIN1 COL6A5 MERTK MYOM1 MTRR CADPS2 SETD2 WFIKKN2 DICER1 LRR1 NELFA CIZ1 KIF4A SLC29A1 DSC2 TMEM132C DOCK8 TGM6 SMAD4 OR10G8 OR1A1 MUCL1 HSF5 CCDC158 ALDH18A1 RARS1 LTBP2 TMEM145 TIMM17B IRGQ MAGEC1 ABCB8 NFX1 OAS3 SEMA3E RNF19A SCUBE2 ZNF749 KDM2A GIMAP8 GRSF1 NPC1L1 OR4C11 HEG1 TBC1D2 NF1 ZBED5 NOTCH3 PRPF3 NDUFS1 PLEC COL6A3 CDC42EP4 CD96 MSH2 MDP1 KCNQ5 NXPH1 SMARCAL1 USP6NL LRP4 SLC2A10 ZNF93 AIFM1 GRIA1 DRD1 ATP8B1 TENT5C SETD1A TBCK C16orf96 ATP13A4 ELANE PGM2L1 SETBP1 ZNF391 SLC39A8 ZNF174 BMPER SH3BP5 RGS9 CLCA2 SERPINA7 NDOR1 RNF111 FRMD7 ALDH9A1 ROBO4 ABCA1 MYO1A LUZP4 TMT1A SVEP1 ZNF544 ALDH1A2 DAG1 PLEKHG4 ZNF441 CYP1A2 APOC2 ASXL2 DMD ITGA7 ZNF320 TOR4A RP1 SMO MAP1A TAS2R46 AXIN2 BTBD17 PTPRJ PEX11G PHF19 DOCK7 ZC3H4 ARG2 CHERP IL2RG PLCE1 NLRP3 PASD1 GSR PDCL3 SOHLH2 ATXN10 MAML2 NTRK2 OTOG DCLK1 RNF213 MYO16 SUCLA2 CACNA1S HIPK3 FZD4 NFIL3 TLR4 NALF1 FREM3 QRICH2 CD109 THAP9 ZSCAN20 SYNE2 HSPA13 MTMR8 ABCB10 CAMSAP1 SYNE1 APOB ZNF678 ZGLP1 GLA DAO ZNF442 SRBD1 LRRN3 ZNF429 STIMATE-MUSTN1 ZNF236 USH2A FBLN1 ZNF501 MDFI AHNAK ZNF564 SARDH KIAA1755 ALG12 HGD SLCO1B1 HSF4 PRKD3 ZNF462 TALDO1 ALK MMP2 MAU2 FSIP2 MAST4 SLC1A1 ADAMTS6 TTBK2 LGI2 SHROOM4 PLCL2 SMTN CCNB3 CREBBP FAM216A COL5A1 RTKN DNAI7 WSB2 OR7D2 PFAS KMT2B SIRT4 ZNF432 TCIRG1 H6PD GCDH PEX6 GNPAT BNC2 PDE3A SBF2 CMYA5 FAT1 GABRR1 TYMS ACOX1 NPAP1 RBP3 MED13L ETV1 BTRC ALG8 MRNIP ABCC6 TSC2 CATSPERT ARHGAP32 ZNF549 POLG GSC COL5A2 WNT4 BDP1 SMARCA2 ABCA3 ASPM TSPAN7 JADE1 EML5 BOD1L2 TBCA KIF14 SRP14 GPR143 RPL39L ELOVL4 ENTPD4 PHF3 ZNF559-ZNF177 LAMA2 RET ASS1 DENND3 E2F1 TULP2 ZFC3H1 TENM2 SUSD5 OR9A4 LLGL2 NOP56 HSP90AA1 MUC17 ALOXE3 TANC1 GNA12 MGAM HECW1 CD101 FANCG ALKBH8 DOCK2 TYRO3 AHCYL1 MLC1 PPP1R3A SLC4A4 SUSD4 CAPN3 BAZ2A TMEM106C RPS6KA1 PKHD1 ITSN2 TAOK1 AKAP12 ODF2 MOCOS MKI67 B9D1 MRPL12 NDUFA8 SHISA2 ZNF304 RBM33 POLR3A SIL1 ZNF347 FRY SKIL CPT2 PCDHGA7 TNNT1 PCSK1 HROB F5 CRNN SRP54 FGD6 PML ZNF41 RB1CC1 ZNF880 TKT HAPLN3 CENPF CCDC82 VAPA ENAM OGT SLCO2A1 NXPE1 SPRR3 PCDHB16 ZNF776 HOXA1 KCNS2 RYR1 LAMP3 ZNF136 SFMBT1 SEMG1 FBN1 NCOR1 DSG2 CANT1 CNTN4 FNDC9 TMC8 COL17A1 MCM10 MTMR12 SLC60A2 DNMT3B PRIMPOL STRIP1 HMGCL GABRG2 MYPN FILIP1 CFAP46 TUBA4A TMC2 PPARA ALMS1 MARCHF2 MAVS TTN ZBTB26 UNC80 CACNB3 ZNF264 MUC16 PCNT BCOR ALDH7A1 NECTIN1 TEK CDH9 NOD2 PAF1 PNPLA1 USP45 BRSK2 ITGA6 CPAP HSD11B1 ULK4 SLC12A9 ZNF850 TRAF2 HSPG2 CD300LF SPTAN1 BOD1 WDR62 EP300 PRKDC FA2H ZNF607 LRRK2 EHBP1L1 NUP155 EXOSC10 CDPF1 TUBB1 OCRL CLCN2 ZNF711 OBSCN ANK3 OR10H3 VPS13B EXOC2 TXNL1 ZEB1 FLG2 CAPN2 ADGRF5 FN1 ANKS6 TTC9C ADGRL4 APTX LARS2 GMPS

Column: 41598_2021_Article_92381.nxml--Gene
Caption: in the whole blood sample and different cell populations separated by flow cytometry20 (Table **3**)  VAF of the 20 somatic candidate variants studied in S5 patientSPRR3NLRP3ITSN2UNC80TUBA4ASFMBT1FREM3TRIM60-TMEM192PNPLA1PKHD1AKAP12PTPRN2NFIL3ALG9TMEM132CCENPJWFIKKN2CHERPSEL1L2OGT
Genes (19): ITSN2 NFIL3 TUBA4A NLRP3 CPAP UNC80 AKAP12 SEL1L2 PTPRN2 CHERP SFMBT1 OGT FREM3 ALG9 PKHD1 TMEM132C SPRR3 WFIKKN2 PNPLA1
